Paper: PMC12214193
Source: Rummagene, which extracts columns of genes from supplementary tables. Genes are given as human symbols even where the study used another organism, and not in the table's order.

Column: 12672_2025_3047_MOESM7_ESM.xlsx-Supplementary_Material_1-Table_S1_Identification_of_key_differentially_expressed_genes_DEGs_between_NPC_and_normal_samples
Genes (198): ADGB, ADGRF1, ADH1B, ADH1C, AGBL2, AGR3, AKAP14, ALDH3A1, ALOX15, APBB1, AQP3, ARL14, ARMC2, ARMC3, ASPM, ATP12A, BCAS1, C11orf16, C11orf52, C11orf97, C16orf89, C19orf33, C1orf87, C7, C7orf57, CABCOCO1, CAPS, CAPS2, CAPSL, CATSPERD, CCDC17, CCDC39, CCDC78, CCDC81, CDCA5, CDH26, CDHR3, CDO1, CEP126, CFAP126, CFAP184, CFAP206, CFAP221, CFAP276, CFAP299, CFAP300, CFAP45, CFAP52, CFAP53, CFAP70, CFAP95, CH25H, CHST6, CHST9, CIMIP1, CLDN10, CLIC6, CLXN, COL4A2, CR2, CXCL17, DAPL1, DCDC1, DHRS9, DNAAF11, DNAAF6, DNAH12, DNAH5, DNAH9, DNAI2, DNAI3, DNAI4, DNAI7, DNALI1, DRC1, DRC10, DRC12, DRC3, DTHD1, DYDC2, DYNLRB2, DYNLT5, DZIP1L, ECRG4, EFHB, EFHC1, EFHC2, ENKUR, ERICH3, FAM216B, FAM81B, FBXO15, FCRL1, FOXJ1, GAPT, GDF10, GNA14, GNLY, GSTA3, HOATZ, HS3ST6, HSPA4L, IFIT1, IL13RA2, IL33, KCNE1, KCNRG, KIF18A, KIF18B, KRT16, LAMB1, LRRC10B, LRRC34, LRRC46, LRRC71, LTF, MCM10, MDH1B, MLPH, MORN5, MS4A1, MS4A8, MUC1, MUC16, MUC4, NEK5, NME5, NQO1, ODAD2, ODAD4, OMG, OSBPL6, PACRG, PBK, PCOLCE2, PIERCE1, PIGR, PLA2G3, PPP1R36, PRC1, PRR15, PRSS23, RAB37, RGS22, RIBC1, RIBC2, RIIAD1, RNASE4, ROPN1L, RRAD, RSPH1, RSPH4A, RSPH9, S100P, SAXO2, SCGB1A1, SCGB2A1, SCIN, SCUBE2, SELENBP1, SHISA3, SLC22A16, SLC23A1, SLC26A7, SLC44A4, SMIM22, SNTN, SPA17, SPAG6, SPMIP6, SPP1, SRD5A2, STOML3, SYBU, TCL1A, TEKT1, TEKT2, TEKT3, TMC5, TMEM125, TMEM190, TMEM232, TNNT1, TPPP3, TSPAN1, TTC29, TTC9, UBXN10, UPK1B, VILL, VMO1, VSIG2, WDR38, WFDC2, ZBBX, ZIC2, ZMYND10, ZMYND12

Column: 12672_2025_3047_MOESM8_ESM.xlsx-Sheet1-Unnamed_4; 12672_2025_3047_MOESM8_ESM.xlsx-Sheet1-Unnamed_6; 12672_2025_3047_MOESM9_ESM.xlsx-Sheet1-Table_S3_Area_under_the_Receiver_Operating_Characteristic_ROC_curve_values_of_13_hub_genes
Genes (13): CCDC39, DNAAF11, DNAH5, DNAH9, DNAI2, DNALI1, ODAD2, ODAD4, RSPH1, RSPH4A, RSPH9, SPAG6, ZMYND10

Column: 12672_2025_3047_MOESM10_ESM.xlsx-Sheet1-Table_S4_The_potential_target_compounds_for_six_biomarkers
Genes (6): DNAAF11, DNAH5, DNAI2, DNALI1, ODAD2, ZMYND10
